Paper: PMC11305043
Source: Rummagene, which extracts columns of genes from supplementary tables. Genes are given as human symbols even where the study used another organism, and not in the table's order.

Column: 12864_2024_Article_10614.nxml-Table_1-Gene_Symbol
Genes (10): ERMAP, PPIP5K1, SLC6A20, ADAMTS15, SLC22A6, SLC14A1, WNT16, SLC47A1, BNC2, CCN3

Column: 12864_2024_10614_MOESM1_ESM.docx-3-Gene_Symbol
Genes (136): VSIR, PCOLCE, FBLN1, KIAA1755, NSUN7, SERPIND1, NNAT, ELN, LUM, SLC6A20, DCN, GSN, PROCR, FZD2, IL10RA, PROB1, LAMA2, COL6A3, COL3A1, SIX1, SLC6A12, ZNHIT6, SF3B3, ANGPT4, FBLIM1, COL6A1, ASPN, STON1, COL1A1, NOTCH2, DCUN1D2, C1S, VTN, GIMAP4, DES, MPZL2, CD5L, KCNJ13, F11, FRZB, ANGPTL1, GPRC5A, RCN3, RGS1, SLC13A4, PARP9, SLC16A13, TC2N, CYP2B6, OGN, UEVLD, MATN4, CCN2, LYZ, DCAF4, BGN, ANXA4, SYNE2, LTBP4, PDE5A, VNN1, SASH1, FAM114A1, GPR183, LAMB2, COL1A2, FLRT2, CALD1, MAEL, MGP, BACE2, FLNA, GABRA5, WNT16, GJB2, FRMD6, RAB34, TMEM38A, CCN3, DAB2, CINP, SLC2A12, CCN1, PRRT4, FOXC2, ERAP1, IGF2, IGFBP5, PLA2G4A, COMP, NUDT4, TTF2, FZD1, SLC7A11, CAPG, RHOBTB2, CLEC3B, WNT4, PSD4, CDC25A, ECRG4, CKAP2, RANBP3L, PRG4, ISLR, SLC5A5, SLC47A1, ZFP36, LAMB1, CRYZ, SLC22A6, TENT5A, LYVE1, ANPEP, FAM168A, NGFR, LRRC4B, MRC1, CXCL12, ADGRA2, FN1, CTSE, SERPINF1, KLF4, CLU, KLF5, SVIL, SLC22A2, MOXD1, C7, TBX18, TNFSF10, CRYM, THBS4, CYP2A13, AEBP1

Column: 12864_2024_10614_MOESM1_ESM.docx-4-TF
Genes (9): HEYL, PRRX1, AEBP1, TWIST1, BNC2, TWIST2, PRRX2, OSR1, FOXS1

Column: 12864_2024_10614_MOESM1_ESM.docx-9-gene_Symbol
Genes (45): DDIT4, WIF1, PCP4, RBP1, PENK, FGFRL1, SST, MPZ, ZNF503, TAL1, MYLK, PDYN, MMP17, SLC14A1, ADM5, RAMP3, ARMC12, RTP4, OLIG1, EEF2K, SLITRK4, SOX17, TCF24, CTXN1, BORCS6, HKDC1, DAPL1, RFLNB, CGN, LRRC74B, SELE, CLDN5, REX1BD, ANXA4, DSP, H3C3, ADAMTS15, DLK1, TRH, BLOC1S3, CRYBG1, GABRQ, TMEM141, DCDC2, ENDOU
